Source: Rummagene, which extracts columns of genes from supplementary tables. Genes are given as human symbols even where the study used another organism, and not in the table's order.

Genes (54): AQP3, SLC7A11, AKR1C3, NCOA3, ABCC5, PARP4, EPAS1, CDKN1A, CREB1, TNFAIP3, GCLC, SOCS1, EGFR, BMAL1, DHODH, SCD, LPIN1, NUPR1, ACSL1, JUN, ULK2, HMOX1, PIR, LIG3, ULK1, CHAC1, ALDH3A2, MMD, HELLS, ATF3, FTH1, CD44, TTPA, DPP4, FXN, CHMP6, SQSTM1, SUV39H1, FADS1, CIRBP, KLF2, GABARAPL1, NDRG1, ZFP36, PTGS2, TMSB4Y, GDF15, NF2, NQO1, PRKCA, NT5DC2, BACH1, FZD7, WIPI1
Column: biomedicines-13-00219.nxml-Table_2-Gene_Symbol

Paper: PMC11762154
